Paper: PMC6299976
Source: Rummagene, which extracts columns of genes from supplementary tables. Genes are given as human symbols even where the study used another organism, and not in the table's order.

Column: 12885_2018_5097_MOESM2_ESM.xlsx-Additional_files_Table_S2-Unnamed_7
Caption: Average sequencing depth of the protein-coding regions were ~ **2**  Table S2. Summary of all SNVs in primary tumor and metastasis tissues from 5 patients. (XLSX 307 kb)
Genes (2495): PTPN5, TYRO3, WDR33, TRNAU1AP, CEACAM5, TTLL12, LRRC47, MC4R, TRPC4AP, OR2A7, CACNA1H, GDPD4, RALGAPA1, COPZ1, PKP2, COL18A1, MZT1, PYDC2, SMAP1, NIBAN2, MIA2, CELSR3, SLC9A5, CYTH4, OTOA, PLA2G7, RDX, MYOT, SPG21, OR4C6, XRCC1, ABRAXAS1, CS, CUL2, DACT2, CX3CR1, LRRC19, TLE6, ONECUT3, PELP1, PLEC, NKX2-2, BEX4, SYNE1, BTN3A1, HAPLN1, ZDHHC1, KDM1B, PKD1, PCNT, SLC5A7, CC2D2A, RNF216, VPS45, GPR142, SYT1, CCDC178, NEFH, NDC80, NPR2, AKAP6, CHD5, PLS1, CHRNB1, C1D, FASLG, NME6, FLG, WDR17, LYST, IRX1, CD109, SERPINB3, NUP188, CDH1, BMPR1A, GRIN2D, DNAAF4, NEDD4, ZNF546, FREM1, ACOT11, AGAP1, COG2, ALB, ADGRE2, SEC24B, NPC1, NCOA1, OXCT2, ALG8, FCER1G, POLR3A, ACAA2, TRIM24, OTOP1, NICOL1, TOMM7, POLG, KAZN, NFXL1, RBBP4, RPAP3, SBF1, TCF7L1, CALCOCO1, DSG1, TUBD1, LSM3, CFAP157, DIMT1, GPC3, SEPSECS, HCRTR1, ADAMTS6, PPIG, MALT1, STPG1, GAD2, MITF, RGN, STARD8, ABCB5, ATP1B4, GBP5, STEEP1, OR2Y1, PXDNL, DMRT2, MED8, MAGED2, SMAD4, DNMT1, CP, MPDZ, ACO2, CEP162, OR3A2, EIF1AX, ZNF362, RNF24, FHOD1, KIAA0825, PIGN, ASNS, MAPK8IP2, FXR1, GGT5, SDK2, HSPA4, TPH1, FBRSL1, POTEE, OR2T2, NAGA, SMPD3, LIFR, SMARCA5, MARVELD2, PCDH15, GPATCH3, GRB10, DCP1A, LEPR, DGKG, EVPL, TP53BP1, FOXD1, KCNQ1, ZNF512B, HCFC1, CUL4A, TMEM35B, CALR3, VMA21, PELO, SYCE1, MAST3, TCF15, SPC25, FAM174C, PDCD2, BEND6, VPS39, BOP1, KIAA2013, VSIG4, ATP7A, RHPN2, IFIH1, CTU2, GFM1, OLFML2A, ZNF674, NOS2, CERT1, RBM41, ECI1, MAP3K15, MPI, RUFY3, SLC30A5, FRYL, MAP3K3, ADGRB1, HELZ2, TRIB3, NUP88, ZNF628, ABTB3, SLC35G3, VAMP5, TECTA, KRTAP5-1, ZSWIM1, ANKRD30A, CCDC146, ZC3H6, KCNC3, FOCAD, GAB2, SNX4, GTF3C1, CHEK1, UTP15, COL7A1, PNLIPRP3, PTEN, PLCH1, AMER1, TSGA10IP, FHOD3, DMXL2, CDC14A, LANCL3, SLCO1B1, ELK3, GCNA, BMP15, KLHL22, IMPA2, PLCZ1, SSH1, CHD4, KIR2DS4, FANCG, SIGLEC1, PREP, JOSD1, TTC14, CACNA2D1, GFPT2, OTUD4, CDH22, YEATS2, GEMIN5, EPB41L4B, MEFV, PLEKHB2, ITPKC, CRYZL1, SPDYE1, RND1, RAD51D, MGRN1, CLEC4G, CELSR1, NTRK2, VIP, GUCY2F, SNX27, PEX13, SCN5A, SPINK5, SERBP1, ZNF552, IFT88, SREBF2, MYCBPAP, GOLGA6C, IL6ST, GABPA, DCAF13, MLLT6, SBF2, SLC36A4, RBM3, SPATA32, BRWD1, GPATCH8, ANKRD27, NHP2, PRDM6, SYT12, TMPRSS5, TBCA, FMNL2, GEMIN4, VPS26A, AXL, ZRSR2, PRRC2C, TMCO6, IGBP1, ATRN, CHML, TMEM143, RADIL, RGPD4, ACP1, GPR82, DENND5B, MEMO1, AOPEP, TTK, ETF1, SCAMP2, CACNG5, CCNA1, SIGLEC14, ANKRD16, FAM221B, LRCH3, FRMD4A, ACOT6, USP28, TRIM36, DPF2, ACP7, GLDC, VWA2, ARFGEF1, KIF13B, TGFBR3L, CFAP46, SVIL, SP140L, CELA2B, DTX2, TTC21B, NTAN1, TCF24, EIF1AY, GSR, ERBB3, CLN3, FMO1, TBXAS1, PDHA1, ODF2L, OR1M1, PSMD1, GLT8D2, BCAS2, KIF20B, RAD50, CHD3, DCAF8L2, TASOR2, DUOX2, SLX4, FAM13A, PKHD1, UBTD2, ADAMTS19, BMX, SPIRE1, PCMTD1, SLC60A2, FAM20C, ARL4A, RBM42, UBAC1, GK, ODF2, ABCB1, SLC14A1, DENND5A, TRAF1, CEL, ZFYVE9, RAPH1, SPATA31A1, LIN7B, EXT2, NLN, RMND5A, SYAP1, ANTXR1, GPC4, RAPGEF6, RBM5, SOAT1, DCDC2, KLRC3, RTL9, PPP1R9B, DNAH2, USP34, LHFPL1, RUSF1, FBXW7, CAMSAP2, C11orf65, RPL15, KCNMB2, MRPL16, DDX43, AKAP9, SRP68, GTF2H3, KRT5, PDLIM1, FNBP1, RBM39, PHYHIP, HPF1, NCR3LG1, CARD10, EIF3F, PTPRB, DOCK2, GAD1, TGDS, ACOT4, MITD1, POTEC, GTF2I, TNRC18, SOX3, AFAP1L1, ARMC3, BAZ1A, CXorf66, ASB17, TENM1, ZNF556, SNF8, PTPRT, FSD2, KIF7, AGTPBP1, RCC2, APC, ZNF585B, PARD3, AKT3, POFUT3, NLRP4, KCNT2, QTGAL, ZFYVE19, USP7, TTC28, GXYLT1, IL23R, B4GALNT2, UBAP2L, TM9SF4, MREG, RIMS1, GOLIM4, MEX3B, ZNF160, NT5C2, CDKL3, DTX3L, BCAT1, IDH1, MET, NAALAD2, LONRF3, CPT1A, INAVA, RIOK2, GSN, LURAP1L, ZNF157, VPS13C, ATP11C, DDX46, PHLPP2, ESF1, ZNF561, TRAF2, HABP2, ADAM30, ZNF25, ARHGAP5, DARS2, CDCA7L, ATG12, HRNR, N4BP2L2, TTYH2, PELI2, IGF2R, ZER1, PTPN2, SYT7, PSMC1, ACTN4, OTOGL, DST, UNC93B1, CHIC1, NME4, GJA8, TMEM120B, ELANE, OR10G8, ANAPC11, EPB41, ST13, YBEY, ALDH3B1, E2F3, CACNA2D2, CHRNB2, DNAH1, ZBTB16, FAR1, C2CD3, IL17RC, NGLY1, PDZD7, CYP24A1, GABRA2, VPS16, TBC1D19, OGG1, PI4KA, PABPC5, SNU13, AURKA, PCGF1, MAGEC3, FANCD2, NHSL3, MKRN1, PAPPA, ACTRT1, PPP1R9A, KRT10, FBXO25, TRIP12, RGS14, PODXL2, CBX5, DCTN2, GAPDHS, SLC27A1, METTL22, KRTAP5-10, UTRN, RAD21, ERBIN, LSM14A, MSH3, AMER3, MMD2, ITPR3, UBQLN4, DOCK5, HLTF, CABIN1, TXNRD2, VPS8, UNC13A, NBPF3, MCM5, RSPH6A, GUCY1A2, C19orf18, UTY, HSPA9, NKAPL, SLC26A7, KIF17, CLEC1B, SLC39A10, CLEC2L, ABCB7, INO80, SYT9, OR4F17, TANGO6, LAMA4, MUC3A, ANXA13, CYBRD1, AFF2, CILP, PTCH2, PNMA8A, GAB3, ZCCHC14, TMPRSS11E, PHKA2, CENPT, C9orf57, ARFGEF2, TTC1, PBRM1, ADCY5, LYG1, BCLAF3, DSCC1, MYH8, SLC6A1, BMF, GALNT7, TEX14, SPG11, SULF1, LILRB2, WDR93, WDR44, RIBC2, OR10R2, PGK1, ABCC6, ECHDC1, TPSD1, SLC60A1, PDGFRB, PDE6A, PARN, SLC12A9, FRG2B, PSTPIP2, CD209, MSLN, TTC6, GNPTAB, NSDHL, NLRP1, NELL1, ZNF771, CCNK, STON2, CCDC85C, ARID4A, CRACD, CEP89, NEK4, GOLGA6L2, ATG4C, MRPL52, ATP5MC2, NDUFAF7, WWC3, PLIN5, SLAIN1, UNK, GTF2E2, GLI3, FAM222B, BCLAF1, COG4, TEAD1, FAT1, RRM1, KATNA1, MKNK2, HYDIN, CFAP44, BAHCC1, EFHB, ERICH6B, ARNT2, FMN1, WBP11, PSCA, IQSEC2, VCF2, CFAP73, FGF13, SAMD8, FBXO43, SLC38A9, RMI1, PHF6, HOOK1, POLR3F, NOC3L, SDK1, RASGEF1C, NBEA, NUP153, CLNS1A, CLEC12A, MIF4GD, TRIP10, CDH23, FUBP3, KDM5C, LARS1, GTPBP4, BPTF, NDUFB5, NPEPPS, MCM3AP, PRP4K, HCLS1, NEK10, RGP1, RFX4, ARHGEF15, BCR, PTPN4, FRMD6, DRC9, TLR2, GOLGA6L4, L1TD1, DLST, EML5, CATSPERG, PKD1L2, APOL5, ZNF502, IFT172, YTHDC2, TRPC4, PCDHGA4, MTHFR, NBPF11, CATSPER2, HACL2, LRIG3, ENPP6, DDX50, UBR5, SLC22A2, ADGRV1, SYCP3, SPPL2A, MRO, FBXO21, PGM1, ELP4, CASD1, CRTAM, SLC8A2, TERF2IP, BSCL2, NLRP3, AFG1L, CTSC, FUNDC2, SLC25A42, CEP164, VAV1, INSR, RBM14, ZNF738, SNX32, GRIK3, SORBS2, CD5, ARMC12, DENND4B, CEACAM19, TBC1D23, LCORL, SCD5, CHAF1B, MROH8, ANO4, OR2T29, SLC9A7, GOLGA6L6, FAXDC2, GCM1, ZNF211, TRPM7, MMP8, FOXK1, XDH, PAPSS1, C2CD4A, PI4KB, TMBIM4, HTR3A, CARD14, INPP4B, CHD1, PCGF2, RNFT1, OR5H2, DPPA4, SHANK1, ABCA12, LCE4A, SPTAN1, UNC79, CDC27, MAP7D1, KATNIP, OR6B2, CNTNAP3B, NLGN4Y, TAF4B, UNC5B, CCNYL1, LRRK1, GCAT, BDP1, CFAP70, SYT14, BAK1, FGFR1OP2, ATP6AP2, KCTD13, SHF, SENP2, RASAL3, BOD1L1, ZNF532, CITED4, OSBPL1A, RETREG2, TMX2, EIF2A, GRIN2A, PLIN3, RAF1, DAAM2, TNPO1, ACOT12, SORBS3, ATCAY, FAM186A, USP9X, CDC16, PCNX2, NCOR1, SUPT20H, UBR1, ZNF57, PRKAG3, AK8, SUPT16H, AP3B2, CTSF, CFAP74, FXR2, DMD, CAPN7, TDRD5, CUBN, PYROXD2, GBF1, LIN28B, SYNCRIP, MYO1E, TOMM40, ADGRG4, DDX1, NUCB2, LRRC37A2, VDAC3, TRIM9, FCRL5, CHORDC1, PSMA8, ACSM5, ANK1, SIM2, DCAF12L2, MDN1, PUM3, TRAF6, ZNF726, CRY2, VWA3A, UBE2V2, RABEP1, AICDA, ARFGAP2, MYO9A, FGD1, ZMYM4, HORMAD1, KRT16, ZNF292, SMG1, NEXMIF, MS4A15, EEF1AKMT2, ABCC1, ARL16, COL5A2, PIWIL2, C11orf16, RRP12, RANBP2, PTPRC, JAKMIP3, SLC9A2, PHF2, CEACAM21, MRPS31, HPS5, CDK16, ARHGEF28, IQUB, ZC3H7B, FBN2, MYEOV, PDCD11, KLB, NOL8, SYT2, B4GALT1, PEX6, SNAPC1, ANKRD55, ARPP21, TXNRD3, LRP6, NEBL, SASH3, PLCE1, KIF14, SDAD1, STMN2, RHAG, ARID3A, AHCTF1, PRTG, CAPS2, PEX11G, OVGP1, SRD5A3, COL6A2, CTPS2, DEFB131A, ATRX, ASTN1, NLRP14, APTX, KRT14, TUSC1, CD2AP, USP45, HPN, SLC7A9, STK33, XTBD1, STAT6, SSBP2, THBS2, TMEM132B, SMU1, ICMT, SGIP1, CALHM3, ST8SIA3, NLK, OGFR, LIG3, CFAP47, NCF4, CCN4, CELSR2, ADAP2, PLEKHM1, SLX9, DNALI1, NBR1, HMGB4, TAF2, CLCNKA, TMLHE, MUC12, GRIA1, ZC3H8, DRG1, DEPDC1B, ZNF493, DNAJC22, PKD1L1, TMEM144, PABIR3, KDM8, ZXDB, DEUP1, NARS2, NIPA1, FZD5, METTL27, MRPS28, TTF1, POTEJ, TLK2, ALPK2, PSPH, PSMC6, C19orf44, CHP1, RO60, EML2, ERCC6L2, CENPO, EPG5, ARID1A, ZCWPW2, TMEM247, ARSL, ANKRD30BL, GABRA4, MASP1, LXN, KIAA1210, SLC1A2, L1CAM, UTP14A, TAS2R4, COL4A1, RADX, CLASP2, TDRD10, MKRN2OS, ITGAV, CEP290, INTS15, CRAMP1, TMED2, MYCBP2, AQP8, ARL2, GREB1, ODAD2, BRAF, HEATR1, FAM8A1, FIGN, SLC22A17, MTMR8, RNASEL, COL5A3, BMP2K, SERPINC1, KRTAP5-4, LARP4B, MFN2, PEX3, KDM5D, MUC6, SORCS2, CTC1, ADGRL3, PES1, LRIG1, VANGL1, MROH9, CACNA1I, SLC8B1, DTWD2, TPTE2, AGBL2, PKP4, PKD1L3, SEPTIN7, ST18, C6orf89, MYH2, TRIML2, COL11A1, PLCB2, RPL28, XPNPEP2, GRXCR1, EFCAB6, DCHS1, SPDYA, CUL3, ARHGEF10, SPAG16, CACHD1, NUTM2D, FAAH2, CHFR, GULP1, FGFR2, ACAN, DGAT2L6, FGD5, TENM4, THOC2, ZMPSTE24, EEA1, TRPM3, GOLGA8T, PRDM5, CTNND2, CNTNAP3, CATSPERE, TULP4, CFH, SERPING1, C4BPA, KLHL15, ADAMTS7, KLF2, MCMBP, PLCG2, ATM, BCAS3, NCOA3, COL4A5, CRB2, SNX5, CLYBL, MUC2, CCDC7, OR11H2, HSDL2, NXF1, DEPTOR, CLTCL1, ZNF605, TRPC3, ELF1, MMS19, CPNE3, INTS6, CAD, PAX1, MYH6, OSBPL7, ARHGAP21, GRIPAP1, CAP1, F8, VIRMA, CIMIP6, LHFPL4, CC2D1A, SSX3, HECW1, RELN, SERPINA4, GLYR1, PLEKHA5, MYO15A, MMP3, COL4A6, NTRK3, ZNF613, NOMO1, SLC5A10, USP32, RHBDD2, HTATSF1, NSD2, TBC1D2B, EYS, ZNF106, FER1L6, NAV3, EFNA1, PRRG1, TAF5, PLXNB3, REL, CDON, CNBD1, DSG4, BTG3, CD22, ATR, AK9, GALNT17, SYT8, POLA1, MARCHF3, SH3KBP1, TBC1D9, NUP210L, HDX, HFM1, PLOD2, TRDN, MICOS10, CNTNAP5, CCNF, LDHB, ZSCAN30, ASAP1, TENT5A, PMM1, EPHA7, FOXG1, MCMDC2, KRT77, SLC40A1, BCL10, EIF4ENIF1, UBE4B, RABGAP1L, OPN4, PLPPR4, CA14, NUP62CL, RNASE11, NUP160, SEZ6, CHAF1A, GGT1, ECEL1, KIR3DL2, DDX60, KRT17, CCDC102B, DNAAF11, IL27, SLC71A1, WWP1, FCHSD2, OTOF, ZNFX1, MPND, FAM81B, AHI1, ERAP1, SMC5, PREX1, NNT, NDUFA8, SPATA31A6, CNTRL, SCGB3A1, CLCN5, GOT2, CACNA1A, ELK4, TMEM218, MROH7, EPS15L1, APMAP, APAF1, NAA25, FCRL2, SFRP2, PPFIA3, DUS3L, STX8, IL31RA, CELF1, SDCBP, GDF6, P2RX2, ARHGAP12, FBXO41, SPATA31E1, NPRL3, SLC25A12, CDC5L, ARID3B, PRIM1, FRMPD3, ADAMTSL1, ORM1, CELF5, CCT6A, PCLO, RAD17, KIAA1614, NBAS, POLQ, FLNC, STIM1, GLP2R, KIF21B, MEI4, EXT1, ATXN2, PRMT8, SOX5, PASK, SAE1, SLC6A9, EIF4B, CHD6, CACNA1B, ENPP1, URB1, VPS53, ZNF274, SBDS, BCOR, RGL1, H2AZ2, DCLK1, LRRC56, ANKRD13C, DPY19L4, PJA1, PANX3, CUEDC1, TMEM82, MORF4L1, BBS9, DNAH14, TOR1AIP1, ATAD5, TECPR2, SCAMP1, RIMS4, GNA14, ARFIP1, USP9Y, SNX14, RBPJ, RAD23B, RPS6KA3, RBM10, CMYA5, SMIM14, ZNF641, TRIL, FHDC1, GOLGA6B, CR1, SUCLG2, WNK3, MPHOSPH9, MLIP, LARP4, RNF4, ANAPC10, TMEM33, C1orf141, PRR32, RFPL3, SIPA1L3, C16orf46, DEPDC1, FBXW10, CIMIP2B, AFG3L2, ALDH3A2, RYK, NEFL, CEP68, CRYAB, ARHGAP44, KRT1, SCN3A, MARCHF2, CFAP61, MYOM3, AIFM1, HACL1, FILIP1, NOTCH3, ZNF266, COL3A1, NUP210, UBE2M, PUM2, WDR19, KRT72, MTOR, ADGRL2, EPSTI1, PAFAH2, RAPGEF5, SOS2, TMEM116, CCDC158, PRODH2, ESPL1, RBM22, TENT4A, RASGEF1B, BRINP1, MFSD2B, HEATR5A, CLDN10, PFDN1, TTN, KMT2E, STS, STIP1, EPHA3, RFXANK, COL6A6, PROS1, SVEP1, LAMA1, ANKRD30B, WIPF3, HGH1, CDCA8, PLEKHH2, DRP2, PNPLA1, GIGYF1, CLCA4, AMPD1, CHCHD3, HSPD1, LIMA1, BPIFA2, FGB, GSTA4, CARF, FCGBP, CFHR4, GRID2IP, OPHN1, WDR36, NONO, PCDHA9, HOOK3, PLEKHA8, TRPV2, NFKBIE, TMEM67, ANKFN1, ST7L, TUT4, ENGASE, ZNF595, CKAP5, PUS1, STARD4, CCDC18, HMGN5, MED13, FAM135A, STAG2, ICAM1, POTEF, CRYBG2, SIRT7, CHIA, DCLK3, BEND2, PLEKHA4, SNX22, CACNG7, ZNF652, COQ10B, NLRP5, SOX21, ZNF347, ADARB2, EPDR1, RBL2, ELF4, EFTUD2, KRT81, EBP, GSAP, ARSB, PFKFB1, HECTD4, RFX5, NCR2, DNAH9, RXFP2, MSTO1, TRIM44, DHX36, POTEI, RALBP1, DUSP8, SLITRK2, BNIP1, PHLPP1, MYO9B, CRYBB1, SBNO1, SMC1A, LLGL1, CCDC120, EFNB1, OLIG1, MED14, SEC24A, UNC93A, GLE1, KLHL27, ARHGAP10, SLC25A41, MAGEC2, CYP2D7, DSCAML1, KDM3A, SPATA31A3, OSGEPL1, SRP72, EWSR1, LRRCC1, CAP2, CFAP57, PICALM, EML3, MIP, GTF3C3, APOOL, HMCN2, NR1I2, PIK3R6, LAMA2, SERPINA12, YARS1, EIF2D, FKBP15, FAM193A, SLC45A4, LONRF1, MTRF1L, PHKA1, RIGI, CEP20, SPAST, GGTLC2, NUGGC, KAT7, AGMO, PLEKHM2, CSNK1A1, OR1N2, PMS2, EBI3, EIF2B2, CACNA1C, DPH2, CNNM4, TSC1, THOC5, PDP1, ADGRF5, CSMD2, USP4, GC, USP43, INTS2, LHX3, EMILIN3, AASDHPPT, CSTF2, ITIH6, TBCK, BAIAP2L2, FGF5, CD276, EIF2AK2, EIF5B, SIL1, DCC, ARHGAP23, F2, AZIN1, SSC5D, ASB11, LUZP2, BIRC6, DIAPH1, SLC30A10, SHOC1, ZNF286A, PLCB4, FNDC10, EPB41L4A, FOXO3, ATP5PB, CSF3R, TSLIG3B, DHFR, KANK4, ABAT, DGKK, UHRF2, UBR7, SEL1L, MTCL3, RFT1, RFESD, WDR59, SAG, TAF1, NPR1, EFHC2, EPC1, BRIP1, TNKS2, CCDC190, TASOR, ITGB5, NOL6, MAP3K14, MYBPC1, ZNF827, TUBGCP5, FGA, ACAP2, PTK7, CYP4F2, MIPEP, KIAA0753, KCNC1, ANKRD12, AVEN, LRRC37B, MYOF, FCRL1, LGI4, CIT, ZFYVE1, CCDC136, WDR74, UBR2, SSX7, TRMT2B, UPF3B, TBC1D8B, SRPX, ARMCX4, PHLDB1, WWTR1, KASH5, OOSP1, SCN11A, DNAH3, DYSF, ABCE1, RPL30, HSPA8, JUP, ZIC3, ATAD3A, SYNE2, USP10, KIF15, DPY19L2, PIGO, AOAH, RPL7, TPR, SLC12A3, ITGB2, KDM6A, MMAA, ZFHX3, ENAH, SPIB, AIDA, ITSN2, OR11L1, BSPRY, FJX1, TP53, TMC4, ANKRD26, ICE2, SIGLEC12, ADGRG3, HSF5, SLCO1B3, CA5B, DHRS9, INTS4, RLIM, KIF4A, KCNQ3, KYAT1, MON2, KLHL10, MEP1B, FOXQ1, ARFGEF3, LARGE2, POLR3G, RPL3, GABBR2, HRCT1, RFPL4A, FAM194C, COL16A1, LYZL1, SPOPL, COL21A1, ZAN, DDTL, DAZL, DDC, ZNF44, CFTR, CAMTA1, PXT1, ZNF658, KCNH2, ALDH1L2, IBTK, CRYM, SRCAP, STAM2, PHACTR1, FBXO2, GLRB, PIR, CEP85, CIBAR1, FBRS, LEKR1, CDC37, GATA1, MMP15, IFT122, SYNE3, LAMP2, KIAA1217, SCYL2, IL1RAPL2, PNPO, NDC1, FEM1A, TP63, ANKRD6, ZMIZ1, PPP2R2A, DNAI4, BAG3, DNAH5, TNIP3, CCDC180, PPP4R3A, CENPM, GALNT8, DMKN, CUL1, ABCC3, SLC45A2, POMT1, EIF3E, PSMD8, IRF6, AHCY, MSN, LAGE3, CHST10, GNL3L, SLC17A5, SPRTN, TANC1, IKZF4, TMEM196, FAM184B, GRM8, PCCB, IL13RA2, COL8A2, ZNF317, ADAMTS20, MSH4, RASGRF2, LYRM9, PGM5, NOX4, IARS2, ALS2CL, YAP1, SVOPL, ITFG1, GALNT12, TMEM252, HAP1, DZIP1, OTUD7A, CDK5RAP1, CPSF7, STAC, DNAH11, BBS10, RGS5, BPHL, NFYA, HIRA, RLN3, PITPNM3, FCHSD1, GLUD1, FTSJ1, WNK1, UGGT1, SF3A1, SLC22A4, SLC6A19, MUC4, CUX2, YJEFN3, CCNG2, SLC9A4, ALG1L2, ACBD5, CCDC30, OSBPL3, ITIH5, COMMD10, BRDT, FBN3, PLEKHG6, MPRIP, SLC25A25, TMPRSS3, PCDH11Y, SLC25A13, ANKMY2, DIS3L, TRAPPC9, SLC27A6, FLII, SETX, RSAD2, CTCF, SNW1, ST3GAL2, PPP6R1, SLC5A5, LCMT2, POM121, KIF1B, ADAM9, ATG7, MTDH, PDZRN4, ASPN, CCDC171, DZIP1L, STRADB, ST6GALNAC2, PLA2G15, ADAM18, PDK2, CUL4B, COPS4, ENAM, TRO, OR56B1, OPTN, OCA2, POLK, SPTBN4, ZNF236, CPS1, KMT2C, DPY19L3, ITGB1BP2, APP, YTHDF2, DNAAF1, FNIP1, C2CD5, DNAL1, MYO18A, CEP170, ZNF229, SERPINI1, ESR2, ADAD1, ROBO2, TRPC6, UPK3A, FTH1, PHF8, FHAD1, TTC3, DROSHA, PSMB2, HSP90AA1, SERINC4, UGDH, TMEM47, KIRREL3, CD247, RPS6KA5, PSMA3, MYBPC2, ESCO1, TMEM178A, ADGRB3, ORC4, LUZP4, SLC9B2, PARP8, SLITRK5, PRPF40B, GALNTL6, CDH24, LAS1L, ACAP1, ALK, NIPBL, PLK4, GPR155, DDX18, NME8, CDC25C, TXNDC16, NKAP, KNL1, SPEF2, SAR1A, PPP1R1A, ECHDC2, RB1, GLRX3, PDPR, LRRC40, CCDC198, ZNF558, NPHS1, PIK3C2A, SLC25A18, RIMKLB, OFD1, RASAL1, GPR34, HJURP, CACNA1F, GYPC, CD19, NOX1, DNAJC6, UPF1, PIP5KL1, PDZD2, SLC26A8, ATAD2, TBX2, ORC2, RGSL1, ACSBG2, UBXN2A, CUL5, IGF2BP3, FCHO2, ENOX2, SCRN2, BBOF1, POLRMT, TENM3, KDR, HNRNPUL2, DNAH8, IFTAP, ADGRA3, ITGAX, MANSC4, MYO1F, NETO2, USP46, REPS2, SEC11A, SLC44A3, ADAM2, PPP2R5C, NEB, NCS1, AKAP13, DMTN, OTUD5, KEL, NCCRP1, RALA, PTPN12, C16orf95, HBS1L, CHAT, TXLNA, BECN1, LIAS, AK3, CCDC80, CASZ1, TBX1, GOLGA6L22, CARMIL2, PMPCB, RCAN3, MAST1, ENTREP3, PXK, SYTL5, IGSF1, WWC2, PI4K2B, SUMF1, GLRA2, RDM1, DNAH6, LILRA1, ELAVL4, OR4P4, RCAN1, DNAJC11, GOLGB1, MAP3K12, WDR64, TRPA1, AARS1, MORN1, EPHA10, FAM120C, SULT1A1, PPEF1, PRKCI, BRIX1, PCMT1, KCNMA1, TBL1Y, ANO3, WASHC2C, RPL27, CDK10, PDE10A, RAB3D, DOCK10, PREX2, MYH10, ACIN1, SMG6, RPL6, RIPK2, SUSD5, AQR, WNT9A, FLNB, TFCP2, FOXP4, ADRB1, SEMA5A, SIGLEC16, SEMA4D, IQCN, ZCCHC10, CHADL, UQCRB, POGLUT1, SUSD4, CYP2C18, SKIL, LCTL, PIAS1, UTF1, ADAMTS13, CFAP92, ATG9A, PTPN13, PODNL1, SAA1, GRAMD2B, MYPN, DOP1B, DNAJB7, ADGRG7, FCGR2C, HERC4, MUSK, KRABD5, SYTL4, DIAPH2, SLC28A1, PRKACB, KRABD3, NMD3, BCO1, CFAP43, SLC1A3, SLC4A5, MOCS1, THADA, OR10AD1, AKAP12, QRSL1, FAM135B, SLC25A35, TFAP2B, ZSWIM5, COL17A1, RAD51AP1, CACNG6, IGFBP2, MMP12, FBN1, WDR13, PHF3, LMAN1L, FAM133A, AMFR, PDGFB, TMEM114, FANCI, DHX38, CIDEC, TGFBR1, NBPF15, BLTP2, DDOST, LONP2, MORC2, LCT, LCE1A, PROSER2, SH3GL1, PRAMEF11, LNPK, MAK16, CDKL4, DNAAF9, COMMD4, DOCK6, DHX9, CTDP1, SRSF4, RNF125, ATP1A3, FRAS1, SLC9B1, DNAJC16, ILDR2, KANTR, KLHDC10, TMEM94, AP4B1, HUWE1, MRS2, RHNO1, LRRIQ1, ITGAE, SERPINB7, KRT9, TSPOAP1, KCNJ5, CPOX, ASAP3, HERC5, RABL2A, CRIM1, WDFY3, RPS4Y2, HADHB, ANOS1, TTC8, VPS35, COL15A1, RNF180, VIPR1, XPO7, PXN, ZNF282, SLC4A9, ANKRD36B, HERC2, ARHGAP42, DMGDH, ADAMTS9, CNTLN, PCNX1, NBEAL1, CLEC17A, NOAZFP, PLEKHG5, DPPA2, RHBDL2, ADH6, SPINT1, TVP23C-CDRT4, FAM204A, TP53TG5, KLC1, STING1, TG, TASP1, NRG1, TESPA1, YJU2B, MUC7, CSMD1, DDX3Y, LTA4H, AMPD3, IMMT, TRIM47, TBCE, LOXHD1, CFHR3, GSTA2, LRP1B, MPP7, SERPINB11, DNAH12, SLC12A8, CFAP251, MAMLD1, ABCA13, KEAP1, CES5A, DGKZ, ZNF454, BPIFC, TMPRSS15, IRAG1, SFT2D1, ARHGEF12, AMZ2, TOPAZ1, CLPX, ACBD3, CYP2J2, ABCC4, SH2D3C, SHROOM3, EVC, COL13A1, KIF23, ZNF114, SLA2, ADAMTS3, LETM1, PRG4, NDUFAF2, RSPH3, HSCB, SRP19, TMC7, ADCY3, L3MBTL4, MAN1B1, CELA3A, PPIF, SUZ12, SEPTIN8, CCDC160, KRT24, MTPAP, FRMPD1, EXD2, EPS8, PRPF18, CRYBG3, CCDC59, TOP2A, ZNF729, XIRP2, CYBB, DNAJC21, NLRC5, CCDC66, TMEM41B, NCAPG, GPATCH2, ATP6V1G3, TMTC3, RNF213, ZNF101, RNF214, C10orf67, VRK1, DYNC1LI1, C16orf89, BAG4, IARS1, ZNF107, ANAPC1, SERINC3, MTRFR, MILR1, CNKSR3, RBMX2, TCP1, PRG2, DPYD, NRK, JUN, MED12, TRMT112, SHQ1, MYO7B, CATSPERB, ANKS1A, TIAM1, SNX1, NEXN, RIPPLY3, EXD1, GPKOW, THAP5, PDSS2, OGA, SMC3, HELQ, SRCIN1, AMELY, AQP7, TAF7L, TEC, HPS1, PDE4C, TXNDC11, CNGB1, LPA, POLE, FRRS1L, LRP12, NFKBID, RPS6KA2, FGD2, MCF2, ERICH2, RPGR, KLHL33, SDHA, CLGN, ARSH, RPGRIP1, A2M, ANKLE2, ACOX1, JMY, UPF3A, IL17RB, FRMPD4, OSBPL11, ZFPM1, RPS25, LAMB2, DIP2B, SFXN4, PATL1, PER1, MX2, CXXC4, IQGAP1, KLK10, FRY, APPBP2, TACC2, MLF1, KIF13A, ITGA5, ZNF202, GBE1, MTNAP1, PHF10, EIF2AK4, OTC, ACSM4, DNAI7, MAP3K9, PHF24, VPS13A, ZNF841, LCP2, EVI5, SSRP1, FANCA, MICAL1, USP36, DSEL, ABCA3, FAM89A, ENTPD5, ATP12A, DIP2C, PSMA6, NT5C3A, GALNTL5, BLTP1, TTC29, PTPRG, CREB3L1, COL1A1, ATP9A, CWF19L2, RNF126, GABRG1, GNAL, PAPOLG, ADA2, PROSER3, PIK3R3, CFAP65, DYNC2H1, LARP1B, KLF16, MYO18B, NPAS1, USH2A, ZSCAN5A, CFAP54, TMEM39B, CARS2, CMKLR2, NAV2, SETMAR, SLC35D3, CNKSR2, COPB1, CCDC188, TH, ETV7, WDR45B, CR2, NCKIPSD, IFNAR1, OPCML, STAG1, CHRND, MACF1, SALL4, RYR2, EPS15, EYA1, UBAP1L, ALPK3, PTPRS, GPR22, AUTS2, SLMAP, HCCS, ADGRG2, LEF1, DPYS, E2F1, ZNF185, GLDN, NCAN, IL36B, SCN8A, BLTP3B, DCAF4, ARAP3, RNF145, C14orf39, COL1A2, VPS33A, RARB, MTCL2, PSMA2, CHCHD7, SLF1, PTPRQ, SNX8, PDE8B, LIG1, NKD2, ZDHHC20, MMS22L, MYO16, UPK1A, ARHGAP40, ZC3H12B, HEMK1, FUCA1, DDHD2, ARHGAP17, PRKDC, MYH13, GYG2, RNF186, SEC62, PPA1, GAS6, SSBP3, MTHFD1, LRRC8D, KRABD4, DLG5, MEI1, AKNAD1, SEMA3B, ZDHHC8, GRK4, FAM25A, GABRA3, PDIA6, RALGPS2, HYOU1, XPO5, CACNG8, KIDINS220, CD46, TRIOBP, TLK1, WIPF2, RAD54L2, SLC35D4

Column: 12885_2018_5097_MOESM4_ESM.xlsx-Additional_files_Table_S3-Unnamed_4
Caption: mutations were then successfully confirmed by Sanger sequencing and IGV (Integrative Genomics Viewer) software [2**4**]  Table S3. Somatic and germline mutations identified in primary tumor and metastasis tissues from 5 patients by Sanger sequencing and IGV. (XLSX 19 kb)
Genes (35): ABCC4, PTK7, LIG3, CUL3, SLCO1B1, ITGAX, LRP6, EPHA7, JUN, LIFR, STAT6, TRIM24, FOXG1, SMAD4, TLR2, PKHD1, LEF1, EPHA3, NKX2-2, NTRK3, CHCHD7, FBXW7, CSMD1, PTEN, BCR, AKAP13, BRAF, ABCB1, CD276, TP53, CYP24A1, ACTN4, SOX5, KLK10, ARID1A
